Paper: PMC10838519
Source: Rummagene, which extracts columns of genes from supplementary tables. Genes are given as human symbols even where the study used another organism, and not in the table's order.

Column: ccid-17-287.nxml-Table_1-Primer
Genes (5): ACSS3 ADRB2 ALPK2 FGD4 FGFR1
